Gene lists read by software from the paper's tables and supplementary files (Rummagene). Names were converted to human gene symbols, whatever the organism studied; row order is not kept.

Genes (11): CXCL8, CCL3, CSF2, YWHAZ, GAPDH, CCL4, CCL20, IL6, CCL2, RPL19, CCL28
Column: Table_1.docx-0-Gene_Name
Caption: mix (Sigma-Aldrich), containing 0.2 mM primer concentrations [primer sequences and annealing temperature used in **Supplementary Table 1**]  Primer names, sequences, annealing temperature, and target sequence used in all qPCR experiments  Click here for additional data file

Paper: PMC7267065
